Paper: PMC7520318
Source: Rummagene, which extracts columns of genes from supplementary tables. Genes are given as human symbols even where the study used another organism, and not in the table's order.

Column: JCMM-24-9972-s009.docx-0-Biomarkers-based_model
Caption: models in the internal and external sets, indicating better performance of our model (Table **S2**)  Table S2  Click here for additional data file
Genes (8): BUB1B, KIF11, FOXM1, KIF4A, TYMS, BIRC5, CCNB2, CDC20
